Gene lists read by software from the paper's tables and supplementary files (Rummagene). Names were converted to human gene symbols, whatever the organism studied; row order is not kept.

Genes (5): ALKBH5, YTHDF1, YTHDC1, FTO, METTL3
Column: fncel-16-955222.nxml--m6A_modulator
Caption: modification could regulate the expression of inflammation-related genes during the stroke (Figure 2 and **Table 1**)  The regulation of m6A RNA modification and its potential mechanism in ischemic stroke (IS)METTL3FTOALKBH5YTHDF1YTHDC1m6AGlobal m6A modification

Paper: PMC9386152
